Paper: PMC13632294
Source: Rummagene, which extracts columns of genes from supplementary tables. Genes are given as human symbols even where the study used another organism, and not in the table's order.

Column: v1.xml-Table_2-Marker
Genes (6): CYP17A1, GDF9, HSD3B2, IGF1R, INSL3, VEGFA
